Source: Rummagene, which extracts columns of genes from supplementary tables. Genes are given as human symbols even where the study used another organism, and not in the table's order.

Genes (10): ARID1A, BRCA1, EZH2, MGMT, MRC1, PTEN, SSTR2, TLE3, TOP1, TUBB3
Column: mmc5.docx-0-Biomarker
Caption: relevant biomarkers and their possible therapeutic associations in our SCLC cohort are listed in **Supplementary Table 2**  Supplementary Table 2Clinically Relevant Biomarkers Detected and Their Possible Therapeutic Associations in our SCLC Cohort

Genes (9): MGMT, MLH1, MRC1, MSH2, MSH6, PMS2, TLE3, TOP1, TUBB3
Column: mmc3.docx-0-ID
Caption: **Supplementary Figure 3**  Supplementary Figure 3Clinically relevant IHC markers detected according to LT versus ST survival in patients with metastatic SCLC

Genes (32): ADRA2C, AR, AREG, ARID1A, BAD, BCL2, BRCA1, CA9, CHUK, DPYD, EREG, ESR1, EZH2, FCGR1A, FGFR1, KIT, MET, MTOR, PARP1, PDGFRB, PGR, PTEN, PTGS2, PTPN6, RPS6KB1, SLC29A1, SSTR2, TOP2A, TUBB3, TYMP, TYMS, VEGFA
Column: mmc2.docx-0-ID
Caption: map analysis of the mRNA genes in our panel according to LT versus ST. **Supplementary Figure 2**  Supplementary Figure 2mRNA expression according to LT versus ST survival in patients with metastatic SCLC

Genes (35): ALK, BRAF, BRCA1, BRCA2, CREBBP, CSF1R, EP300, ERBB4, ERCC2, ERRFI1, FGFR2, FGFR3, FLT3, GATA3, HRAS, IDH1, IDH2, KIT, KRAS, MAP2K1, MAP2K2, MAP3K1, MET, NRAS, PDGFRA, PIK3CA, PTCH1, RCC2, RET, ROS1, SMO, TGFBR2, TP53, TSC1, TSC2
Column: mmc1.docx-0-
Caption: their possible therapeutic associations in our SCLC cohort are listed in Supplementary Table 2. **Supplementary Figure 1**  Supplementary Figure 1CNVs, MMR abnormalities, and DNA point mutations according to LT versus ST survival in patients with metastatic SCLC

Paper: PMC6727016
